Paper: PMC9391290
Gene lists read by software from the paper's tables and supplementary files (Rummagene). Names were converted to human gene symbols, whatever the organism studied; row order is not kept.

Column: shock-58-20-s012.docx-0-Upstream_Regulator
Genes (19): ACOX1, EHHADH, ESRRA, GCK, HNF1A, HNF4A, INSR, LEP, LHX1, LONP1, MAP4K4, MAPT, NR1I2, PPARA, PPARD, PPARGC1A, RXRG, SCP2, TFAM

Column: shock-58-20-s015.docx-0-Gene_Symbol
Genes (22): ABAT, AGMAT, AK4, ALB, ALDH7A1, ANK2, BHMT, BNIP3, BPHL, CD177, DDC, FMO1, G6PC1, GATM, GSTA1, GSTA2, GSTA3, HADH, HAO2, PAH, PBLD, UGT2B7
